Source: Rummagene, which extracts columns of genes from supplementary tables. Genes are given as human symbols even where the study used another organism, and not in the table's order.

Genes (6): CXCL12 IL5 IL6R PECAM1 PROCR SH2B3
Column: fphar-09-00055.nxml--Gene_s
Caption: Regarding genes involved in inflammatory pathway, C-X-C motif ligand **1**  Single nucleotide polymorphisms in inflammatory gene related to CADIL6RIL-5HLA-C HLA-B HCG27ANRILAB0CXCL12SH2B3PECAM1PROCR

Paper: PMC5808208
